Source: Rummagene, which extracts columns of genes from supplementary tables. Genes are given as human symbols even where the study used another organism, and not in the table's order.

Genes (10): MT-CO2, DTL, CDC42, DNMT1, MIF, RB1, SNX1, APC, KRAS, E2F1
Column: v1.xml-Table_1-Examples_of_experimentally_validatedmicroRNA_Targets

Paper: PMC3397427
